Paper: PMC4038460
Source: Rummagene, which extracts columns of genes from supplementary tables. Genes are given as human symbols even where the study used another organism, and not in the table's order.

Column: pgen.1004279.s007.docx-0-Human_homolog
Caption: a fly strain that also bears a transgene with a myc-tagged form of PINK1 (**Table S1**)  List of protease genes and RNAi constructs used in screen.(DOCX)  Click here for additional data file
Genes (12): AFG3L2, CLPP, CLPX, IMMP1L, LONP1, MIPEP, PARL, PITRM1, PMPCA, SPG7, XPNPEP3, YME1L1
